Gene lists read by software from the paper's tables and supplementary files (Rummagene). Names were converted to human gene symbols, whatever the organism studied; row order is not kept.

Genes (48): PSMA1 UBA52 ATAD2 CCDC34 RPS27A UBE2B STUB1 BTRC UBE2I UBE2C SKP1 UBC BRCA1 SKP2 UBA1 NEDD8 USP8 SMAD2 CUL4A ANAPC1 SUMO1 PSMB2 VCPIP1 RBX1 USP9X FBXW2 UBE4B UBE4A ANAPC5 CUL1 USP2 SMURF2 CUL3 PSMD2 CUL2 CUL4B USP21 USP10 UBL7 UBAP1 CUL5 ANAPC10 UFD1 SMAD3 UBE2R2 ATAD1 UBD ATAD3A
Column: 1471-2164-13-45.nxml--Gene_symbol
Caption: (UPP) is a non-lysosomal, ATP-dependent pathway involved in degradation of proteins in the cell [5**4**]  Expression values of genes encoding enzymes in ubiquitin-proteasome pathway at 15, 90 and 250 days of lactationUBA1CCDC34BRCA1UBE4BUBE4AUBE2R2UFD1LUBE2IUBE2CUBE2BSKP2CUL5ANAPC10SMURF2CUL4BCUL2BTRCSMAD3ANAPC5ANAPC1CUL3CUL1FBXW2SMAD2CUL4ASKP1STUB1RBX1SUMO1UBL7UBAP1NEDD8UBDUBCRPS27AUBA52USP2USP9XUSP21VCPIP1USP8USP10ATAD2ATAD3AATAD1PSMA1PSMD2PSMB2

Paper: PMC3285075
